Source: Rummagene, which extracts columns of genes from supplementary tables. Genes are given as human symbols even where the study used another organism, and not in the table's order.

Genes (64): MAGED1 GSN MICAL1 TMEM185A TAMALIN GRK6 TH PXN DGKD TIAM1 AMOTL1 VIPR2 BCL2L11 KLHL18 SLC35E4 SYNE3 FRY SLC6A6 MYO1D DLK2 FBN1 SOCS2 NIBAN2 ADGRE1 BAG4 CD151 SUN1 RAPH1 VCL FCER2 MYADM CHD7 IL1RAP TBC1D2 RGMB MICAL2 SMTNL2 CYP2S1 IL1R1 SPSB1 ACTN4 BMF THBS1 PHLPP1 NEK8 PLCG2 ARHGAP32 MAML3 CCR6 RUFY4 ARAP3 ARSG PTPN9 NFATC2 ARL14EPL ANKRD33B CDH26 XYLT1 CEACAM1 DCHS1 PRKCA ITPRIP TNS1 PLPP2
Column: Table_9.XLSX-Hub_Genes-Unnamed_49

Genes (28): PFKL PLIN3 EBPL NPL ECI1 P4HB ATXN7L3B DRC11 TSPYL2 PPARA FBLL1 RIMKLA P4HA2 FAH ZNF470 PLEKHO1 CYB5B ALDOC TCN2 SNX5 RASD2 TWSG1 DYRK3 GSTO1 HMGB2 NXPH4 SIK2 CNPY4
Column: Table_9.XLSX-Hub_Genes-Unnamed_53

Genes (171): RUNX1 JADE1 SRGAP1 PHF1 MAP6D1 KCTD5 PRDM2 SNX8 PFKFB3 DHX37 RNF123 LENG8 MN1 MAU2 FCN1 IRS2 ALPK3 MFAP4 DUSP2 OLFM1 ZNF784 ZBTB22 ERLIN2 CREB3L2 SPTBN5 ACLY EREG DAB2 TROAP PLAUR GOLGA2 FAM43A FOSB HRH2 MTSS2 PHF12 PPP1R15A CORO1A CA12 ATG4D PHLDB3 MOCS1 RIN3 IL17REL LMBR1L SNAI1 ANKH ELL MAMLD1 MAP3K14 NR4A1 LRRC32 PCNT FOXO1 SAMD4B APBB3 SPARC FOXF1 HTR7 CHPF2 ISYNA1 PADI2 PHC2 SPECC1 GAB2 GLYCTK CHST15 ACAT2 EPS15L1 FANCA PLXNA2 GGT5 NLGN2 FLNA MAP2K7 GSTT1 PIP5K1C ATP2A1 ITGA2B CDR2L SH3BP2 MAPKBP1 ZNF576 FLVCR1 GPD1 DHCR24 TG CXCL2 LDLR ATG2A ADAMTSL4 FHL3 DHCR7 LSS TP53INP2 CLCN2 PLA2G4B ADAM8 SNX33 TRRAP RASGRP4 ZFAND2A RGS16 ACSS2 SLC39A11 C5AR1 PAQR7 SYN2 ZC3H4 LPCAT1 CXCL3 AUTS2 NPRL3 MIER2 KCNK7 NFKBIZ NRG1 CSRNP1 FAM131A SLC24A1 PHF8 SMURF1 MAD1L1 MRTFA CREBBP NFKBIA AQP9 SREBF2 PLB1 ULK1 ITPK1 KIFC2 AMHR2 EHD4 LPIN1 HIP1 SMPD3 EMILIN2 FOSL2 PER1 DCBLD1 POLR2A CXCL5 DOT1L NAA80 RPS6KA2 TIRAP DUSP1 KLRB1 LIF PROSER1 RAB7B PIM3 TICAM1 FAM193B RAB38 SLIT3 HYAL2 NUDT1 HOXB3 RARA GRAMD1B WHR1 BCKDK TNFAIP3 CPEB2 MEF2D SSTR2 MGAM CROCC ABL1
Column: Table_9.XLSX-Hub_Genes-Unnamed_57

Genes (320): KIAA0319L ATP5F1D RNF128 DHRS4 FN3KRP EEF1E1 ERCC3 PIGC ATP5MG MRNIP NDUFA9 TIMM44 MSR1 UQCC1 TMEM216 COX5A GPR31 PGAM1 CCDC141 TLR10 VCPIP1 STARD3NL GSR PGD IRF9 DERA NDUFB9 IMPDH1 TP53I13 UBA7 GOT2 ATP5IF1 PAM16 TMEM26 ATP5PD NDUFA2 RTCB EIF5A2 CALHM6 EIF2AK2 AGA ORAI2 RNF181 ATP5F1A TMLHE NDUFV1 MRPL2 RTP4 GBA1 UQCR11 JMJD6 ZNF672 MPST MRPL37 RPA1 PYCARD ATP5MJ CDYL2 KIAA0586 TRIM25 XAF1 PCDHGA8 TAP1 COX7A2 EPHX2 ACSF2 MARVELD1 ATP5F1B NBR1 ATP5MF PCBD1 FAM151B RPS4Y1 STX12 VWA3B SAMM50 BAK1 COMTD1 USP18 NEDD8 TIPE3 IFI27L2 CBR4 FUCA1 ITM2B NDUFB8 ZNF786 KGD4 NDUFA8 TREML2 NDUFC1 SDHAF2 LSM6 NDUFAB1 KPNB1 PSMB8 IFI35 CREG1 PSMA2 FAM174A PECR SNAPIN GMPR2 ABCD4 COQ5 CCNG1 ZNFX1 PSMB7 AHCY MTERF4 SNRNP25 ACOT13 ADPGK LAG3 GATM ROR2 ENPP2 TSPAN13 MRPL12 ZNF583 BUD23 ISG15 HHLA2 PARP14 SUMO3 UBE2T NDUFA10 RIGI DDT IFI6 WWP1 CHMP5 PILRA SQOR PAQR4 VEGFC UQCRH AGPAT3 BLOC1S6 MRPL49 SUCLG1 PSMG4 SULT2A1 TALDO1 IRAG2 RNF141 RMDN3 TMX3 MRPS7 AADAT CARD14 LYSMD1 NDUFB6 SLC25A3 ASPH RANBP1 TM6SF2 PSMB3 TUFM PEX2 TIMM21 TXNL4B RASGRP3 NQO1 VMA21 TMEM128 CHCHD10 SLC60A2 GNG11 CBR1 GSTP1 CCDC187 GOT1 PLPP1 PRCP THUMPD2 CLEC4F NDUFA13 AK1 UQCR10 SMIM8 NT5C3A MT1E LMO2 NDUFC2 TMEM51 TMEM242 LY9 CLEC6A KRTCAP2 ACE HMBS ABHD16A S1PR2 SPECC1L NDUFS5 C1QBP MRPS5 SLC16A1 CD5L PSMB2 MRPL21 CXCL11 LYRM7 UQCRB FBXO7 IFITM3 FAHD2A SDHD FAM3C COQ8A ABCB6 SLC9A9 LEPROT NEU1 SCP2 IRF7 STXBP1 NDUFS7 ATP5MC2 ATP5MC3 COMMD10 TRANK1 PLAC8 DDOST DAXX PIGL CYC1 OGFR NDUFA1 TRPM2 FUCA2 ATP5F1C CCR9 LY86 ADI1 PSMA5 COX7A2L SIGLEC1 SFXN4 FHIP2A UQCRFS1 DHRS1 TRPC6 ATP5MC1 SLC44A1 PARP12 EPB41L3 MT2A SMYD4 PDHX SNRPD2 RIDA MDH2 LAP3 MITD1 MBNL2 ECI2 L3MBTL3 DCPH1 TLR6 NDUFS4 MALSU1 RBCK1 EEIG1 IDH3B TAPBP SLC29A1 ACO2 P2RX7 NDUFB10 MRPL35 RSPO1 PDIA5 TAPBPL UQCRC1 NDUFA12 COX6A1 UQCRC2 ECHS1 IFIT5 TM2D1 IL18BP NDUFS6 NDUFS3 MOV10 LACTB COQ7 INTS14 NDUFB1 GPNMB UBE2L6 ICAM5 ASGR2 TCTA ANKRD29 ASF1A ZBP1 DLAT CISD2 ALDH18A1 NDUFA11 NSMAF HDHD2 NIPSNAP3A ALDH1A1 STING1 ATP5F1E CASP7 TRIM21 CBR3 COMMD7 PPARGC1B BPNT1 PIGX EPSTI1 NDUFA6 BBS2 SF3B5 MED21
Column: Table_9.XLSX-Hub_Genes-Unnamed_61

Genes (55): BHLHE41 SLAMF1 ACTA2 SCNN1D ZBTB44 CLIP1 SLC25A26 CCSER2 TRAF3IP3 KLF12 DLG1 ITGB6 NRIP1 OGFRL1 SLC25A19 CD72 ATP8A1 LPGAT1 CFB RALGDS B4GALT5 MED12L ZNF827 HPSE OSMR NOS2 PLXNA4 DOCK11 IRAK3 CILK1 AGMAT ATP10B RBL2 PLXNA1 SLC7A6 SLC6A9 TNIP1 UTP20 NEMP1 RILPL2 FBXO9 LPAR3 PIK3CG KLF5 NCOA1 TLR8 IL7R ACSM3 MAFF KIF5C ZNF507 FBXL4 SLC25A37 TBC1D9 SIRPB1
Column: Table_9.XLSX-Hub_Genes-Unnamed_65

Genes (116): PTGR1 ACVRL1 ACADSB LCP2 DHX58 FAM181B PYGL ZFYVE9 INPP5A ZDHHC7 NRXN2 ZNF331 SLC2A9 LTBP4 RGP1 ELOVL5 DCSTAMP IFI44L FAT1 RIMBP2 TRIM56 WFIKKN1 ZNF3 GGA2 GSTA4 CDKN1B TMEM129 ZMAT3 KCNH8 PNRC1 TIMP2 LRP8 CLEC4A CLEC1A CMTR1 APLP1 ZFAND1 KLRF2 NKD2 ACER2 LMCD1 TRIM7 FRMD4B GSDME CSF2RB YPEL1 BST1 EXO5 GADD45B RNASE4 ABCB10 IL36A POLR3A NEU3 TMEM145 NUMBL RFX7 OAS2 ADIPOR2 YBEY ZYX ARC CYB5D2 PLSCR2 EXT1 SIRAL2 IFI44 SRL FAM114A1 FDX1 HP PLD4 KREMEN2 PPIF CS PLXDC1 OSBPL2 SEMA4C SLC29A2 LYZ MERTK TBL1X DYNC2I1 MX1 PARVB RHEX CLASP1 CRYBG1 NQO2 NCF4 MXRA5 DBP CDH17 ADGRE3 ZDHHC2 SFXN1 ARHGEF10L ZNF75D HTATIP2 USPL1 BPI ATF7IP ACOXL ZNF274 IRF2 ECM1 ARHGAP27 MYO1A SERINC5 FAM167A SLC25A30 ITPKC HBEGF LAMA3 EDEM1 DEPDC7
Column: Table_9.XLSX-Hub_Genes-Unnamed_69

Genes (544): H2AC20 ZNF628 PACS1 CHPF KLHL26 RABL6 DCAF15 COQ8B TSPAN32 AP5Z1 KANK1 MVB12A PAK4 KIAA1614 WNK1 ZCCHC14 KCTD19 PLBD2 ACADVL MED15 VPS51 PWWP2B RHOT2 BAHD1 LMTK1 CCDC88C DENND4B CDCA4 NOCT RHBDD3 BOK AKT1S1 TOLLIP HDAC10 TAF6 BLOC1S3 LIMD1 EFNB1 MAPK8IP3 CNDP2 KIAA0513 MTCL2 TSLIG3C TAF1C TSC22D4 CNTROB RABEP2 ELAC2 ZFP36L2 NDST1 FBXW4 SMTN MYO18A SEC16A TBL3 D2HGDH GPR137 TBC1D16 HDHD5 SELENON GAS2L1 UVSSA ACSS1 PHF19 SLC52A2 HAUS5 SH2B1 SIN3B NUMA1 SZT2 MIB2 FLYWCH1 RPTOR TSPAN4 PWWP3A ANKRD9 PEX11G TMEM127 RRBP1 KLHL36 GHDC TREM2 SLC26A1 PGAP6 DHX30 CLASRP MAP3K11 EME2 CDPF1 TECPR2 PGBD5 AP2A2 SLC41A3 ASAP3 NSMF DENND6B SASH3 PPP1R10 BCL9L ATOSB GTF3C5 NPHP4 RPUSD3 IGF1 KCNC3 ZNF76 EMC1 INTS3 SLCO2B1 ZDHHC8 EXTL3 CDK20 DGKQ NOTCH1 TUBGCP2 PEX6 ERF COL7A1 IFT27 ADCK5 ARVCF IER2 GAA FURIN DNAH9 SEC14L2 RAI1 TUBA1C PFAS HMGXB3 WDR6 TTC7B CACTIN NELFB TPCN1 MGRN1 ENTREP3 CAPS TXNDC5 SLC75A1 ZNF516 MEAK7 STAT5B IER3 CUL7 POLRMT NCAPD3 PDK2 TMEM8B UBE2S PITPNM2 ZNF592 PREB TARS2 TNRC18 STRADA RABIF RABAC1 SACK1H FBRS SMPD1 EML3 P2RX3 FAM234A TONSL MED25 CAMTA2 BACE1 RIPOR1 MDC1 IFFO1 DVL3 SSH3 ANAPC2 SPG7 ERCC2 ZC3H12A ABCA2 NACC1 ZXDC RNPEPL1 REPIN1 FBXL19 GOLGA3 COTL1 WIZ SPIRE2 STAB1 FBF1 DCTN1 CALM3 MCRIP1 GADD45A SPHK2 CCNF SCAF1 SLC43A2 PRR12 ESS2 ACD ZNF414 AAK1 SIRT3 AGO1 PEDS1 ZBTB4 TRAPPC14 PNPLA7 CCDC24 MZT2B FOXK1 SCAP DIP2C BRAT1 PRPF40B IGHMBP2 TM7SF2 RNASEH2A PIK3CD XRCC3 ZFP36L1 ATN1 CUL9 FBXO42 TBC1D13 INPP5E INTS5 ATXN1 EP400 PI4KB TBC1D9B MINK1 GTPBP3 NEURL4 UPK3B CRTC1 SELENOO STK11IP AGBL5 SLC9A5 ANKS1A ABCC10 MST1 PLPP5 SNAPC4 UBC GPAA1 PCGF2 MTHFR LMNB2 RECQL5 VPS37C EXT2 MIIP CIC ARMC5 MCM2 TMEM132A RFX1 GSTM1 POMT2 TANGO6 AMT COPG1 H6PD NME4 PITRM1 TRIM65 RAB11B FAM78A PPP1R12B SPOCK2 TULP4 TNFRSF11A PRKACA RAB3IL1 ASMTL DHX34 HSF4 ZNF653 POLDIP2 ZNF787 ALG12 B3GALT4 PCYOX1L DUSP7 NCKIPSD SPAG7 WDR91 ACVR2B NDOR1 CABIN1 CPSF1 SCRIB ACAP3 EVL MAP1S TSKU CLIP3 ACCS TEPSIN STK32C BAHCC1 DRC10 TYSND1 ZBTB48 RUVBL2 NMRAL1 ARMC6 ZNF142 LPIN3 POLR3H GLB1L3 PCGF3 MBOAT7 FAM168A ATXN2L PTOV1 RXRA ABHD12 HDLBP XRCC1 GCN1 SHARPIN METTL22 CAPN15 RTEL1 IPO13 CCND3 TMEM94 RNF26 GET4 MED24 JUN COMT CYP2W1 CLSTN1 INTS1 FIZ1 FAM234B FGFRL1 FOLR2 CRAMP1 KMT2B RAD9A RGS19 P3H1 DGKZ ADPRH TMEM63B ZMYND8 FBRSL1 BICRA SLC2A4RG TEP1 PPP6R1 SRF LRP1 ARRDC1 CIZ1 ADPRS ACOT2 FHIP2B MTA1 PELP1 USP22 TMEM170B SYDE1 SPSB3 MAFB PLOD3 ZNF358 TENT5B RASL10A PKD1 WDFY2 TIMM17B LOXL3 TCF3 TXNRD2 ARID3A MKS1 TIGD5 PDLIM4 LYVE1 ZNF746 PODXL2 BTBD2 HAGHL PNPLA6 STRN4 MROH1 NCDN SMARCB1 PTPN23 CFAP410 AP1B1 RCC1 MAF GALK1 NCKAP5L USP21 BSCL2 PACC1 TANGO2 MLEC SOCS7 CHID1 SEC31B UBASH3B DGAT1 SREBF1 MBD3 CMKLR1 ACAA1 QSOX2 PLK1 KMT2D TSHZ1 MAN2C1 CELSR3 PCNX3 PLEKHM1 PTPRCAP POLD1 ZNF467 HOMER3 MED16 INPPL1 PRRC2B NSD2 CAD UNC45A SLC22A23 SCAMP5 GGA1 ADARB1 EML2 ERAS B3GAT3 NALF2 SMARCA4 EXD3 NAXD PKN3 ZNF574 INSR FAM222B KLHDC8B SURF6 NUDT16L1 TRIM3 FAM20C PTPA GNB1L PGGHG STK11 SEMA6C CLIP2 RFNG FERMT3 ANKRD23 AARS2 RGL2 MAN2A2 TESK1 PNKP KCTD12 GNA12 EVI5L POU5F1 AP1S1 STXBP6 DCP1B FOS COL26A1 LRRN4CL MGAT4B SLC39A5 WHRN VASN ZNF385A UBTD1 CXXC1 FAAP100 IGF2R SLC9A1 MMS19 NADSYN1 ZNF777 EBF4 DHX33 DNMT3A DGCR2 EGR1 CRELD1 PASK SLC45A3 IDUA NELFA MAMDC4 ARID1A SLC25A1 AHDC1 TMEM39B PPP1R26 MAP3K10 HDGFL2 MORC2 TELO2 RAD51D PYROXD2 KATNB1 PHRF1 MCOLN1 TRMT44 DEXI EEF2K FLI1 ST3GAL1 GTSE1 SF3A2 HCFC1 G6PD VARS2 PDCD1 ZNF316 RGL1 TNFRSF21 SLX4 ZFPL1 TADA3 CEP164 SH3BP5 PHLDA1 EPN1 SYN1 AMIGO3 RFXANK MZF1 NECTIN1 PLEKHG2 RREB1 IQSEC2
Column: Table_9.XLSX-Hub_Genes-Unnamed_73

Genes (384): PLD3 RPS6KA4 KCNN4 POLR3E ACTN1 SSRP1 CORO7 INTS11 BATF AURKAIP1 SCAMP4 MRPS2 TRMT1 GIT1 APMAP MSTO1 CAMKK1 POMGNT2 TARBP2 UCKL1 CDC42BPB PDCD11 FLVCR2 CRTAP VARS1 NABP2 TRIM35 PIEZO1 GNA11 KDM2B CDIP1 ZNF500 HGSNAT MKNK2 NUP85 PYGB RNF157 RERE LMF2 L3MBTL2 ATP13A2 DHRS7B CC2D1A ZNF133 KHSRP CUEDC2 DGCR6L TBC1D24 PRAF2 DNMT1 SFXN2 AKNA LARGE1 FDX2 ZNF16 SORBS3 ZC3H3 VANGL1 RHOBTB2 ARFIP2 SLC39A3 RANGAP1 PACS2 JOSD2 CD320 COPS7A CD2BP2 NAXE CLN6 THOC5 ARHGAP1 ZNF74 TPGS1 SLC27A4 TSPAN11 SH3BP1 MYBBP1A UBQLN4 ABHD15 ORAI1 GFER SAMD4A TBC1D25 ZNF524 RENBP CTSA MYH14 CAMK1 KLF3 CASTOR1 ZNF213 LIN37 RRP9 BAD MPPE1 COMMD4 TCOF1 SPINDOC NAALADL1 SETD1A PLEKHM2 SLX9 CEP68 ZMYND19 UNC13D COLGALT1 PGLS TIMM10 GAS1 LIG1 TUBGCP6 POLR1A ZNHIT2 WDR81 UBE2O EEFSEC PMPCA LYL1 DUS1L HCFC1R1 SACK1F SIRT6 TYRO3 NOL6 ZNF710 SCYL1 ANO8 QTRT1 ZNF219 SGSM3 NOB1 POMGNT1 DOLK FZD5 NHLRC1 LRP10 PPP1R37 GEMIN8 GRN KCTD11 TNS3 KLF16 MRPL41 BYSL MIPEP EIF2D UNC119 ZFP64 DVL1 PKD2 RSAD1 SLC43A3 ALDH3B1 ZMIZ2 EXOC7 MIEF2 ISOC2 CABLES1 TMEM187 MON1A TTLL4 SLC10A3 TMEM201 PKN1 FARS2 MICALL1 AP2S1 XXYLT1 MTMR9 PSKH1 ZFHX2 ABCD1 ANKRD13D SLC12A9 HPS6 XYLT2 TNS2 NLE1 LRRK1 CNPY3 MRPL38 NBAS PRPSAP2 DNLZ FAAH ZC3H12D SUMF2 UAP1L1 GPR35 AMDHD2 CTC1 NRROS MGLL LEMD2 TRMT2A ARHGEF40 FAM20A SERHL2 IFRD2 LENG9 SLC4A3 SLC27A1 CAMSAP1 SLC38A7 PPP1R16A GPC1 SMPD2 ADO MAP1A POLL GMPPB PPRC1 LDB1 LRSAM1 SLC35E2B REEP4 TRPV2 PIGT FARSA PAGR1 DOK2 TMEM109 LRWD1 PDE4A KAT2A GCDH MEGF8 TRIM8 LRRN2 VAT1 TRERF1 GLB1 COASY SLC25A39 SPNS1 TMEM175 NADK TIPE2 PCED1A DPH7 METTL13 CDC34 CC2D1B TPRN RRP7A FASTKD4 NSUN5 TTLL12 HS1BP3 GTF2F1 TSSK2 NCAPH2 TAF6L IMP4 ABCB8 SLC12A4 LGALS9 SLC35C1 ATP13A1 CARS2 GFUS TMEM63A DNPH1 MICOS13 ZACN ACY1 ARPIN MRI1 NFIC THTPA TPP1 DNAAF5 RRP1 TNFAIP1 ASCL2 DIP2A COMMD9 AKAP1 BCORL1 ATPAF2 SLC29A3 TRMT61A PPM1H RASGEF1A SCO2 HSF1 ZNF581 FLAD1 DAG1 ABHD8 MMP14 FBXL18 MFSD12 KLHL22 OBSL1 LZTS2 MINDY1 THAP7 STX10 B4GALT2 KLHL42 GADD45GIP1 SPPL2B DDX56 PLOD1 MTCL1 BRMS1 DALRD3 HSPB1 MRPS26 WWOX ACBD4 VPS28 ZFYVE21 RNF215 TOP3A ALKBH6 ASCC2 CORO1B VEGFB LMF1 TCIRG1 CENPB MCAT BAIAP2 POP7 YIF1B NF2 TPCN2 KIF1C SH3RF1 HAUS7 AGAP3 VPS11 ALG3 NAGLU LONP1 SOWAHD ASPSCR1 PIGQ ABCA3 PPAN TMEM42 BOP1 LRRC24 CEP250 WDR4 SLC17A9 GRWD1 CIAO3 GAS6 ATP6V0A1 PLCB2 SCMH1 WFS1 PARVG INO80E RNASET2 IMPA2 DENND1C NPEPL1 HSPBP1 TNFSF12 CCDC51 FOXRED2 CCDC9B POMT1 PUS1 GNG7 MRPL40 GUSB DYRK1B PRMT7 CCDC86 LRRC45 PLXND1 CEP131 IER5L CCDC61 ATRIP RRAS RNF25 ZNF385C ZC3H7B
Column: Table_9.XLSX-Hub_Genes-Unnamed_77

Genes (48): ZNF569 ELK4 PLEK IRF1 ZNF268 DNAJC2 ZNF45 ZNF280C ZNF770 ZNF24 PRDM10 FOXS1 TFAP2C ZNF705A PRDM9 ZBTB26 HES4 ZNF200 YEATS4 NFE2L3 ZFP69 ZNF75D KLF9 CREBRF ZNF367 ZSCAN16 TBX21 ZNF677 HSF2 ZNF81 ZNF527 TCF4 BATF2 ZNF565 NR1D2 ZNF606 HIVEP2 MYB IKZF5 TFEC ZNF248 STAT1 STAT2 XPA PLAGL1 ZC2HC1A TFAM ZNF420
Column: Table_12.XLSX-TFs-Unnamed_4
Caption: connected genes of the blue module, STAT1 was the only TF (Figure 6 and **Supplementary File S12**)  The complete list of transcription factors per module. The genes of the modules were aligned with bovine transcription factors extracted from AnimalTFDB database (http://bioinfo.life.hust.edu.cn/AnimalTFDB/)  Click here for additional data file

Genes (66): ZNF532 GATA3 TBX3 ELF3 ZNF182 SMARCA1 ZNF621 ZEB1 VEZF1 MLXIPL ST18 CREB3L1 FOXO4 RFX3 IRX5 RORA FOXA1 ZBTB46 ZBTB24 ETV4 TULP3 ZBTB5 ZBTB10 NFATC3 TFAP2A ATF5 PKNOX1 GRHL1 TCF7 ZBTB12 PAWR MTA3 ZNF438 ZNF584 EHF MEIS3 BAZ2B RCOR3 AFF3 TEAD3 CASZ1 ZNF286A CREB5 ETS1 ZNF605 ZFP57 ZNF304 IRF4 ZNF311 ZNF567 ZNF750 RFX2 HIVEP1 SOX13 IRF6 EPAS1 GRHL3 NFAT5 PAX8 ZNF140 ZNF711 ZNF792 ZNF608 IRX3 ZNF436 BACH2
Column: Table_12.XLSX-TFs-Unnamed_8

Genes (13): ZNF518A ZBED5 HMGB1 NR2C1 ZNF25 ZNF484 ZNF419 ZHX1 PHTF1 ZNF570 MITF TOX HIF1A
Column: Table_12.XLSX-TFs-Unnamed_12

Genes (30): GTF3A ZNF184 WDHD1 ZNF684 ZNF345 DDIT3 CEBPG ZNF566 ZNF19 MYBL1 TFB1M ZNF329 GTF2I ZNF572 ATF4 ZNF10 TADA2A ZNF529 ZNF449 PMS1 ZNF197 THAP12 NME2 ZNF79 ZNF181 ZFP82 LYAR AHR ZNF280B ZNF32
Column: Table_12.XLSX-TFs-Unnamed_32

Genes (17): HMGA1 ZNF283 GLI1 ZNF202 ZFP1 ZNF132 NFIA UBTF ETV2 NFX1 ZNF135 ZNF354A TSC22D1 ZNF215 ZNF318 MYEF2 CENPS
Column: Table_12.XLSX-TFs-Unnamed_36

Genes (36): ZNF454 ZNF350 ZNF688 ZSCAN29 E2F3 ZBTB43 SMAD1 POU2F1 NR1D1 ZNF41 SP2 RBPJ ZSCAN25 ZHX2 HHEX SMARCC1 ZNF473 ZKSCAN7 CREB3L3 ZNF555 FOXN3 HMBOX1 ZNF35 BCL6 NR6A1 ZNF180 ZKSCAN8 USF3 NFKB1 PBX3 KLF7 SMAD2 ZBTB32 GABPB2 GCFC2 NFXL1
Column: Table_12.XLSX-TFs-Unnamed_40

Genes (9): E2F2 LTF KLF10 STAT3 RARG MYRFL BATF3 TTF1 NFE2
Column: Table_12.XLSX-TFs-Unnamed_44

Genes (6): ZNF599 ZNF613 CREM SUB1 TWIST1 HOXB4
Column: Table_12.XLSX-TFs-Unnamed_48

Genes (9): ZHX3 HIVEP3 NCOR2 MAX TFEB SMAD6 ELF4 ELK3 ZBTB49
Column: Table_12.XLSX-TFs-Unnamed_52

Genes (7): MXD1 VDR BHLHE40 NR2C2 TAL1 NR4A2 TET2
Column: Table_12.XLSX-TFs-Unnamed_56

Genes (22): ZBTB2 TCF7L2 DNAJC1 NR1H3 ZNF771 PHB1 ZNF568 ZNF511 ATF3 THAP11 HMG20A SPIC MLX TGIF1 ZNF691 HES2 ZBTB6 IRF8 ZNF789 CCDC124 ZNF383 LCORL
Column: Table_12.XLSX-TFs-Unnamed_60

Genes (10): ZNF263 KLF4 SMAD7 BMAL1 NFATC2 ID3 LRRFIP1 ZNF445 ZMIZ1 ZNF296
Column: Table_12.XLSX-TFs-Unnamed_64

Genes (20): ZNF397 MIS18BP1 CENPA TCF19 IKZF2 ZNF692 POU2F2 SMARCAL1 FOXM1 E2F8 GTF2IRD1 YBX3 ETV5 ZNF674 MXD3 POU6F1 CENPT MEF2B ZSCAN26 MYBL2
Column: Table_12.XLSX-TFs-Unnamed_72

Genes (28): MEF2D FOSL2 PRDM1 CREB3L2 RARA PIAS2 MLXIP ZNF784 BACH1 CSRNP2 SNAI1 NR4A3 FOXF1 RUNX1 PRDM2 ZBTB22 CSRNP1 RELA HOXB3 FOSB ZNF12 MIER2 SREBF2 NR4A1 FOXO1 ETV3 ZNF576 NFKB2
Column: Table_12.XLSX-TFs-Unnamed_76

Genes (21): L3MBTL3 ZNF512 ZNF672 ZFP2 THAP3 IRF7 KLF11 ZNF786 RBCK1 ZNFX1 MEIS1 PARP12 IRF3 TFDP2 ZNF174 NFIX ZNF583 STAT5A RFX5 IRF9 ZNF502
Column: Table_12.XLSX-TFs-Unnamed_80

Genes (10): ZNF557 HES1 KLF12 ZNF827 ZBTB44 ZNF507 KLF5 MAFF NCOA1 BHLHE41
Column: Table_12.XLSX-TFs-Unnamed_84

Genes (25): MBD4 ZNF3 DBP CREB3 ZNF395 RFX7 ZMAT3 ZNF331 ZKSCAN1 MEF2C TSC22D3 ZNF205 TEF PLSCR2 HIC1 ZNF274 GZF1 IRF2 ARID5A ZBTB38 BAZ2A SOX15 ETV6 ETS2 ZBTB47
Column: Table_12.XLSX-TFs-Unnamed_88

Genes (9): FOXK1 HSF4 FOXJ2 ZNF592 PATZ1 ZNF358 ARID3B ZNF235 ZNF623
Column: Table_12.XLSX-TFs-Unnamed_92

Genes (161): FOXP1 THYN1 ZNF414 TULP4 ZNF575 ZNF444 MAFB NFATC1 CBFB RXRA ZNF316 ZNF503 NSD2 RELB ZFP36L2 FOS ARID1A MIDEAS ZNF668 TFAP4 GLI4 SREBF1 POU3F1 ZBTB3 SMAD3 IKZF1 ATF7 FOXP4 TCF3 EGR1 FLI1 HIC2 ZBTB7B HMGXB3 PURA ZNF629 ZNF526 KLF3 ZMIZ2 SLC2A4RG CIZ1 KHSRP ZNF609 NFIC ZNF710 NFYA STAT5B EBF4 ZNF319 ZNF512B PREB KLF15 ZNF704 ZNF48 ZBTB18 ZBTB25 PPARG THAP8 CREB3L4 ZBTB39 MZF1 RFXANK ZNF746 SSRP1 CDIP1 RREB1 E2F1 ZNF628 ZFAT SNAPC4 CAMTA2 ZNF142 ZNF777 MAFG AKNA KMT2C FOXO3 HSF1 CC2D1A ZNF574 TSHZ1 ARID3A ZNF18 MYC KLF16 ZFP36 POU5F1 WIZ PPARD ZNF787 LYL1 PLAGL2 MAFK ZNF76 ZFP28 PBX4 THRB ZNF689 SRF ZNF862 FIZ1 ZFHX3 ZNF16 MXD4 ZNF550 ZNF385A REPIN1 RERE CIC TRERF1 ZNF133 GLMP KMT2D ZNF697 ZBTB14 JUNB MAF ZNF581 ZBTB21 THAP1 ZBTB20 ZFP36L1 RUNX2 ZFP64 HINFP MTA1 ZFHX2 ZBTB7A CAPN15 CEBPE ZSCAN20 ZBTB42 ZBTB4 ZNF652 JUN ZBTB34 ZNF213 ZNF774 ZNF84 ZNF500 HLX ZXDC ZNF653 ZNF212 ETV1 ZBTB48 IKZF4 ZNF404 ASCL2 ERF ZSCAN2 ZNF236 ZNF219 ZNF239 ZNF516 BATF ZBTB37 MNT ZNF74 ZNF467 PRDM15
Column: Table_12.XLSX-TFs-Unnamed_96

Paper: PMC7371005 (part 2 of 2)
